Paper: PMC12903365 (part 1 of 3)
Source: Rummagene, which extracts columns of genes from supplementary tables. Genes are given as human symbols even where the study used another organism, and not in the table's order.

Column: mmc1.pdf-10-JUNIGFBP7; mmc8.pdf-30-JUNIGFBP7
Genes (5): LMNB1, KRT7, TP53, MKI67, IGFBP3

Column: mmc1.pdf-17-Hep-Par1; mmc8.pdf-37-Hep-Par1
Genes (29): IGFBP7, ADAMTS4, IL6ST, IL6, ANXA2, C1QTNF1, COL4A2, ADGRE5, ANXA1, IL1R1, CRISPLD2, ADAMTSL1, LOXL2, THBS1, ANGPTL4, CCDC80, NAMPT, CCL2, CCN1, SERPINE1, COL4A1, SPOCK1, COL6A2, CCN2, MMP19, TIMP3, GREM1, ADAMTS9, CHSY1

Column: mmc3.xlsx-SenHeps_signature-gene
Genes (217): ACTN1, TPD52L1, ANKH, SLC16A7, LBP, C1R, NFKB1, GK, NOS1AP, OSMR, SOD2, ABLIM3, PNRC1, ARHGEF12, NRG1, ETS2, MT1M, EVL, SYNE2, SPECC1L, MAP3K13, BLNK, CEBPD, FTL, SLCO3A1, PPA1, HAMP, HMGCS1, RFTN1, ATF3, MT-CO1, CAMK1D, IFITM3, TGM2, PROS1, CAP2, DNAH5, BMAL2, MT1X, PTP4A1, IDH2, CP, P4HA1, RAB27A, AKR1C1, DHODH, ALAS1, PLA2G2A, GOLPH3, NAMPT, FASN, KIFC3, IQSEC1, NEDD4L, TNFSF14, WWC1, PRKD1, TP53INP1, HPR, MAN1A1, SERPINA3, GALNT2, ABLIM1, TRAF3, PDE4D, SAA2, FAT1, LDLR, PTPRG, TSHZ2, APBB1IP, VNN1, C4BPA, TPM1, SAA1, ZNF710, PLA2G4C, TJP1, RND3, HP, SPATA6L, SLC38A2, SERPINE1, UTY, STAT4, KLHL5, TPST1, ZC3H13, MCL1, ORM2, NNMT, TIMP3, TMOD1, FGFR2, MDM2, SLC39A14, MFSD2A, RBPMS, SLC1A1, IL32, CASP4, LRG1, CXCL2, FGA, ATP2B4, MAPK4, A2M, LRCH1, EGR1, NFKBIZ, RNF213, RARRES2, ELF3, CFHR3, PCM1, IL4R, SPSB1, ITIH4, CFB, MT1G, SSBP3, FRMD6, C9, FOS, FAM107B, EXT1, FLVCR2, CRP, H6PD, STAT3, SLC13A5, PLSCR1, TNFRSF10B, CHSY3, VTN, STEAP4, RCAN1, SLC20A1, HIVEP1, LPIN2, FGG, CACHD1, SPTBN1, BICC1, C8B, ROBO1, ELOVL5, A1BG, PTCHD4, TANC1, SDC4, BACH2, SERPING1, VMP1, YAP1, PPP1R3B, JUN, NRP1, LRRFIP2, MT1E, ITGAV, C3, APCS, C4BPB, PELI1, HKDC1, TCF7L2, TNFAIP3, FLNB, TNS3, ARID5B, MTHFD2L, KLF6, DTNA, PIK3AP1, KLHL29, TNFAIP8, ATR, CFHR4, MT2A, DENND4A, TACC1, HPX, FGB, ETV6, ULK4, SERPINA1, AKAP7, SAA4, MOB3B, HIVEP2, SHB, LIMK2, RUFY3, SQSTM1, B2M, GBP1, PLS3, CPN1, MLXIP, BIRC3, STOM, ITIH3, MYOM1, GALNT18, TMTC2, CPNE8, CLU, LPGAT1, ASCC3, ORM1, FGL1, FARP1, DAPK2, APOA1, APOE, NLGN4Y

Column: mmc3.xlsx-Zone1_vs_Zone_2_3_DEGs-gene
Genes (848): MRC1, TBC1D1, RDX, XAF1, TNFRSF19, FOXP2, MOGAT1, RAB27A, ARPP21, PAG1, GUCY1A1, SPACA7, ERO1B, RNLS, SLC1A1, AGFG2, SDC2, AGT, ADRA1B, WWC1, SRGAP1, RHEX, ITGB1, APMAP, PECR, USP43, TMEM135, IGFBP2, SOX6, KIF13A, RNF19A, PACRG, MAP4K4, KNG1, ENPP2, CNKSR3, KCNT2, RHBG, KLHL13, ACOX2, RERGL, KDM8, ATXN7L1, UGP2, BAIAP2, ACLY, IL1RAPL1, ABCB11, GMDS, EVL, RGSL1, ZYG11B, SOBP, ERICH5, RBP4, PRELID2, TRPM3, UBR3, CAMK2D, CYP1A2, ABLIM1, CDHR2, ACSS3, RBMS3, MTHFD1, ZNF33B, TJP2, FAM184A, AMBP, FMO4, UROC1, ZC3H6, ZSWIM5, DLC1, ABLIM3, CPQ, MTHFD1L, RIC8B, PLXNA4, CLPTM1L, PPP1R9A, ITPRID2, CRY1, CYP51A1, ADRA1A, INPP1, CDC42BPA, CRP, DTNA, ANKH, REPS1, PPP1R1C, APOH, DDI2, ERGIC1, AK4, UTRN, PPP2CB, SKAP1, IQGAP2, SOCS2, SCP2, IVNS1ABP, PTPRD, PPFIBP1, ELOVL6, AKR1D1, FOLH1, PLEKHA2, CYFIP2, AKR1C3, COBLL1, HAMP, KCNJ3, GDA, CPN1, SMARCA2, PRKCA, ZC3H12C, OTC, ARSB, CCDC198, PDE7B, KANSL1L, MYLK, FRMD6, ADAMTSL1, NPIPB5, MAP2K5, FIRRM, NNMT, FBXO31, RFX7, TBC1D2B, SMG1, TSHZ2, SDSL, SLC6A12, MFSD2A, ORC2, FPGS, HSD17B4, ZFP36L1, SLC22A23, MICU1, SULT2A1, NTN1, ADH1B, PLGLB1, MGLL, CHST9, ECM2, SLC25A37, RAD51B, IMPA1, TMOD1, OXNAD1, GLS2, ADI1, TMT1A, TNS3, MAGI2, APBB1IP, FRY, ADGRA3, UGT2B4, CAPZA2, MKLN1, CDK6, STEAP3, ADCY10, MAN1C1, CMBL, GRM8, SLC25A42, UBE2H, GALNTL6, TRHDE, FGB, DIAPH2, HIVEP2, EDA, CLIC4, RALGPS2, ATG2A, HDHD3, SLC20A2, LIPG, DOCK5, GDPD4, SLC38A4, RRBP1, GPC5, HMGCR, BHLHE40, GCH1, FAT1, LTA4H, CEPT1, IGF1, ZNF331, HAL, CAAP1, JUN, TENM1, NFYC, ALDH6A1, SEMA6D, STARD13, IL4R, TCEA3, SCART1, KDM7A, RCOR3, ROBO2, MEIS2, CCNB1IP1, ALDH1A1, RNF180, RNF144B, SPRY4, MPPED2, VSTM4, ZNRF3, PPP1R3B, PPARG, TBCA, RMDN2, FAM9B, SC5D, F9, BCKDHB, CYP8B1, ERN1, ALPK2, SESN3, TDRD15, MYO1E, MTUS2, HIPK3, RANBP3L, SLC13A3, FDPS, ADGRD1, ITPR2, KPNA1, SPIRE1, ENTPD5, NAPEPLD, WWP1, GNMT, CYTH1, INSIG2, NOTUM, CCDC57, TPST1, LSS, NREP, CD36, TIMP3, TRIM24, KDM2B, MAP4, PIK3C2G, NAMPT, MOSMO, STAT3, CORO1C, TMTC1, TBX15, NRP1, SH3PXD2A, ABCA13, ABCC2, BBOX1, BMAL2, HSD11B1, DNAH14, GPAM, TXNRD1, DAAM1, TENM2, SGK2, ALDOB, CNTN3, IL15RA, NOCT, GARRE1, ART4, MGST1, ADH6, ZFAND3, ACAT2, FNIP1, PSD3, GREB1, PLPP1, HSD17B2, TDRD10, PTPN3, LRCOL1, ALDH1L1, CDC14B, BCHE, PLCB1, IRS1, HSD17B7, EEPD1, CDK13, ADH4, CYP2E1, MVD, SORCS2, A2M, PLD1, PRICKLE2, FBP1, TTC39C, DOK6, HSD17B14, GADD45G, NPAS2, ACSM3, DAPK2, CYP2C19, ZNF385B, CACHD1, LURAP1L, HOGA1, STAU1, RAMP1, TMBIM6, APOC3, LRRTM3, UGT1A1, NID1, CATSPERB, SQSTM1, SLC2A9, CTNNA3, ZNF680, NCKAP5, CEP57, CYP7B1, TCF7L1, BCL2L14, CLDN2, SLC25A13, OAT, DOP1B, ACMSD, TTC38, ABCD3, EPHB1, TET2, ALDH2, TMEM263, ATP11C, EXPH5, NLGN4Y, TTPA, ALCAM, AKR1C8, TUT7, GNAO1, RTN4, NRG1, EIF4G3, ADGRV1, ACSM2B, SLC16A7, CBR1, RNF152, CYP2A7, MET, PPARGC1A, RANBP17, YPEL1, NBPF15, SYT7, GSTA1, MTTP, SLC16A10, ABCB1, SYBU, MAOB, SLCO1B3, SLC39A11, TUBE1, ALDH1A2, SVIL, PPP3CA, ACAA1, RALGAPA1, SSBP3, SAMD12, TSPAN5, PWWP3B, ZC3H13, PARP14, KANK4, NFIL3, SHB, TCIM, AHR, EPHX1, RHOBTB1, TOX, SIPA1L2, DCUN1D4, DOCK8, PCDH9, RNF217, LIMD1, PAM, SH3RF2, ADH1A, ELN, MAP2K6, RBMS1, APOC1, SATB2, RTTN, PITPNC1, PEBP1, LRRTM4, SNTG1, FTH1, PPARD, NR3C2, EXT1, GRB10, PTGR1, PITPNM2, ETV6, CYB5A, DCXR, TRAK1, ZNF385D, DNAH6, CES4A, CYP3A4, EHHADH, PBX1, SCD, TSKU, PHLDA1, SLC39A8, PPP2R1B, SEPTIN6, GPHN, RAD54L2, SMCO4, NCALD, TAPT1, IDH2, KIFC3, RDH5, IGSF23, GLIS3, B3GAT1, ARRB1, MYO16, TTC6, NADK2, APOC4, SLC47A1, RNF43, ELMO1, SFXN1, SUGCT, CLU, LGR5, SAT2, PIR, SREBF2, TSPAN13, BRIP1, ALDH3A2, CFAP20DC, NFIX, SULT1A2, AMDHD1, SLC67A1, NBPF12, CXCL2, PDE9A, TAT, MAP3K5, AQP9, HMGCS1, NUGGC, SLC38A2, SOD1, MYRIP, IL1RAPL2, EBNA1BP2, ELOVL5, XDH, AFF3, FMO3, PLIN2, PDGFC, TRAM2, PHLPP1, FASN, TMEM123, GRIN2B, PALLD, SLC5A12, USP9Y, ACSF2, GSTA2, LIMCH1, APOA2, ADH1C, TTC7B, C9, CLMN, ADAM19, ASAH1, TTC7A, NEDD4, IDH1, GPR180, BIRC2, NEK10, HECTD4, FBXO21, TPRG1, LIN7A, ANO6, GOT1, PLGLB2, E2F3, ZSWIM6, LRP1B, HLF, CASK, TBC1D9, SULT1E1, TNFSF14, CHD9, MCC, DLGAP2, ANKS1B, EBPL, IDI1, GNAI1, CTPS1, HNF4A, ANGPTL4, ANGPTL1, PPM1L, HSD17B6, SLC17A9, UGDH, MTHFD2L, AKR1C4, CTNND2, SLTM, EFHD1, KIAA1958, RAP1GDS1, OXR1, WEE1, CYP3A5, DTX1, TMEM45A, AKR1C2, CES1, FST, RND3, LYPLAL1, MINDY3, RUNX1, SLC2A2, ACSL4, MAOA, GRID1, FADS2, CMYA5, SPATA6L, F13B, DISP1, SYT17, APOA5, NOL4, SLC25A33, ASL, GTF2IRD1, GLDC, APOE, ASPSCR1, APBB2, REL, TGFBR3, SLC17A1, ANKUB1, COL4A5, SLC41A3, RBPMS, ASAP2, CNKSR2, GNA14, TMEM45B, EPS8, FTL, GLYAT, ASPG, AK3, VCL, SQLE, MBL2, AMACR, SEMA5A, HOMER2, OSMR, ARL15, OSGIN1, SMURF2, PLXNC1, MPLKIP, TRPM8, CYP3A7, ALDH7A1, ATF3, C19orf12, SLC6A13, PRKAG2, NPC1L1, PDK4, UGT2B10, EML6, RUNDC3B, VSIG10, INHBB, ARRDC3, PELI1, PTPRG, FAM3C, EPB41L2, RGL1, SCLT1, ICA1, DTNB, TP53BP2, TM4SF4, SLC27A5, ACACA, GLUD1, HYDIN, DPP4, MAST4, MT2A, NAGS, GCKR, RBBP8, THADA, LPIN1, USP54, LCOR, SMARCA1, SLC38A1, SLC4A4, PGCKA1, FGFR2, ETS2, TMEM245, TMEM154, ARSF, THRSP, ACSM5, SCAPER, SLC12A6, DPF3, ACSL5, UGT2B7, TNKS, CRLS1, GLUL, RAPGEF5, NBPF11, HIBADH, PAPPA2, ENPP1, ZFP1, CYP3A43, KMO, TNRC6A, ATOSA, WSB1, DSEL, ASXL2, CADM1, CAMK1D, KYNU, TBC1D14, CD99L2, ONECUT2, EYS, NKD1, CERS6, SLC35G1, FOXN3, UGCG, UBE2E2, COQ8A, RETREG1, MYO9A, DNAJC22, CES2, CYP2C18, CHRM3, SLC1A2, MERTK, SPRED1, ELOVL2, PON1, TAFA5, RERE, ZNF804A, AKT3, NFIA, NAB1, ACSS2, C5AR1, NRIP1, GTF2E2, PRKCH, DGAT2, ASS1, NFATC2, MID1, PPTC7, MREG, FGD4, FAAH2, GLT1D1, PERP, GRK3, SGCE, ASPA, SEC14L2, ARHGEF28, TRPM7, PRSS51, ZNF704, PAPSS2, HYCC2, DMD, ARHGAP32, FDFT1, TMEM150C, SMYD3, CAT, WDFY3, ROCK2, LRRC8B, CPPED1, PDE4D, REV3L, WDR33, AHI1, ALAS1, FGF14, ALAD, RASGEF1B, MLXIPL, CYP2A6, EIF2B3, ASGR1, TENM3, MAN1A1, SLC7A2, AOX1, SDS, CCDC38, MAP3K13, TIPARP, PDE4DIP, LEPR, PCOLCE2, CYP2C8, UPB1, KLHL5, LRCH1, DENND1A, HSDL2, FIGN, NSUN6, ITGB5, PLEKHG1, SELENBP1, GAREM1, NDRG1, FRRS1, INTS6, SORD, TGDS, KLHDC10, AGTR1, XRCC5, NAALADL2, PTK2, UPP2, NR4A2, ESRRG, PPARA, MYOM1, L3MBTL3, IL1R1, EPB41L4A, CACNA1D, FGG, PARD3B, L2HGDH, FNBP1L, FNIP2, FRMD4A, PEX14, SAMD5, CERK, PRXL2A, SLC25A15, SLC38A11, NMT2, RP1, PER3, PFKFB1, PANK3, ETNPPL, TTR, ACACB, ADAMTS17, TBX3, STOX2, SULF2, ST3GAL6, SLC22A3, CCDC68, GRHPR, CHPT1, EPAS1, SEPTIN11, DCDC1, NAV2, FGL1

Column: mmc3.xlsx-Heps_motifs-TF
Genes (239): NR4A1, SPDEF, ELF4, NRF1, KLF16, ERF, ZBTB18, ONECUT2, NFE2, FOXD2, TBX6, NFIB, ETV2, KLF14, TEAD1, ETV4, THAP11, BCL6B, TEF, ZNF148, PRDM4, NR1D1, STAT3, XBP1, JDP2, USF1, ATF7, IKZF1, RBPJ, FOXC1, ARNT2, ATF4, ZBTB6, MEF2C, CEBPD, IRF2, RHOXF1, RREB1, EOMES, HNF4A, ESR2, ELF5, FOXB1, IRF4, KLF3, GATA4, ZNF75D, IRF1, KLF2, FOSL2, POU4F1, INSM1, SOHLH2, NR1I2, FIGLA, NR1I3, TCF7, KLF17, KLF6, HES5, MYC, SREBF2, SPIB, NFIC, GATA5, ZNF24, DBP, NR2C2, SNAI3, JUNB, RARA, ZBTB7A, KLF5, RXRG, ZNF135, RELB, TFE3, ETS1, GMEB2, NKX2-5, TEAD4, ELK3, CEBPG, FOXP1, MAZ, MNT, BACH2, MEF2D, HNF1A, FOSL1, MAX, MITF, RELA, MLXIPL, IRF7, SNAI2, REST, FLI1, ETV3, NR3C2, ELF2, SRF, NR2F1, NFIA, TCF4, EBF3, ASCL1, SPIC, SP2, ESRRA, PKNOX1, FOXA3, MYCN, ETS2, MYOD1, FOXA1, BHLHE40, USF2, SP3, IRF5, KLF15, HNF4G, TEAD3, FOXG1, FOS, ZKSCAN5, BHLHE41, REL, ESR1, HNF1B, HOXD12, FEV, BCL6, NFIL3, KLF11, JUND, HLF, ETV6, MLX, RXRB, SP8, NFE2L1, NR3C1, TGIF2LX, IRF8, MAFK, ELK4, THRB, TFAP2A, KLF10, NR6A1, ATF3, TFCP2, EGR4, TFEC, PLAGL2, IRF6, SP9, IRF9, CTCF, ELF1, NR2C1, TEAD2, CREB1, ETV1, EGR2, VEZF1, NFKB2, EHF, ZNF354C, TBX4, IRF3, NFATC3, PBX3, EGR1, SNAI1, SP1, ATF2, NFATC4, HSF1, SP4, MEF2A, TFDP1, HSF4, HEY2, RFX5, HOXB8, ETV5, HOXD8, FOXF2, MZF1, EGR3, KLF4, GABPA, TFEB, ZBTB12, ELK1, BATF, ELF3, TCF7L2, NEUROD1, SREBF1, ONECUT1, E2F6, PPARG, RAX, GFI1, SPI1, NFKB1, MEF2B, TCF7L1, ERG, BATF3, EBF1, CREM, HES2, ZEB1, JUN, STAT1, CEBPA, TCF3, ZNF263, ZNF16, PPARD, HEY1, HES7, BACH1, HOXA7, NFIX, CEBPE, NR5A1, FOXE1, CEBPB, MXI1, PLAG1, HSF2, NR2F2, ZNF740, KLF9

Column: mmc4.xlsx-3B_Xenium_Panels-8P9U3X; mmc4.xlsx-3B_Xenium_Panels-Unnamed_1
Genes (98): FN1, LYPD3, PTCH1, ENTPD1, SCD, SOCS2, LEPR, COX6C, TP63, VIM, IFIT2, CSF1R, TFF3, ONECUT2, SLC6A3, PLAT, CA9, KRT5, ATP6V1C1, EFNB2, GATA3, KITLG, GPR160, CALCR, IGFBP7, AREG, MGP, KLF6, NPHS2, EPHA6, SLC39A6, CRP, IFNG, B3GAT1, CD44, TBX18, CLDN18, AZGP1, SCIN, HAVCR1, SOX9, FABP4, TOX, NCAM1, TFF1, TLE4, SIX2, LMNB1, CDKN1A, TUBB3, SERPINE1, CDH11, SLC1A2, AVPR2, TGFB1, VPREB1, MBP, SPP1, KRT18, SHH, KRT17, CALB1, VEGFA, CDH1, JUN, ITGAX, KRT19, TNF, SYT1, GATA4, UCHL1, IFI44L, AMY2B, PAX8, CP, ACAN, KRT14, LRP2, KRT15, PAX2, MUC2, REL, EPHB4, CHI3L1, RET, MUC5AC, S100A4, SREBF1, NTNG1, SLC2A1, IRF1, FOS, LAMC2, SCNN1A, TNFRSF11A, MUC1, KRT8, HIF1A

Column: mmc4.xlsx-3B_Xenium_Panels-8UT8B9; mmc4.xlsx-3B_Xenium_Panels-Unnamed_5
Genes (90): FOS, VEGFA, C1QB, KRT8, TP53BP1, GPR160, SOX9, STEAP1, SLC1A2, EOMES, IL1A, SLC6A3, AZGP1, CCL2, HAVCR1, PROM1, KLF6, FN1, KRT5, UCHL1, RELA, KRT15, PLAT, KRT19, ITGAX, CXCL8, CDKN2D, CSF1R, TGFB1, IGFBP7, TP63, SCIN, CA9, NCAM1, LAMC2, VIM, ITGAE, CDH11, LMNB1, CD44, TFF1, ENTPD1, ONECUT2, CP, NFKB1, MUC5AC, JUN, IL10, RBPJ, SPP1, SCD, MBP, KRAS, SAMSN1, IRAK3, SOCS2, HIF1A, CD200R1, KLK3, SYPL1, BAP1, COX6C, SERPINE1, EPHA6, SLC39A6, MGP, GATA3, SIPA1L1, PCNX1, IFNG, ITGA1, PGC, LRP2, SYT1, AVPR2, CRP, TOX, IL6, CDKN1A, CDKN2A, NTNG1, KRT14, GATA4, AMACR, TUBB3, VPREB1, KRT17, KRT18, STAT1, SLC2A1

Column: mmc4.xlsx-3B_Xenium_Panels-TQDHMX; mmc4.xlsx-3B_Xenium_Panels-Unnamed_8
Genes (89): BMP4, SDC1, LGALS1, SERPINE1, HIF1A, NCAM1, CXCL12, SOX10, CALCA, PAX5, MLLT3, AZU1, FLT4, LEPR, BAP1, FTH1, PLPP5, NFKB1, SOX4, FUT4, IL10, TIGIT, CXCL8, RUNX2, ATM, DKK1, PF4, ITGAM, AVP, CRP, ANGPT1, VEGFA, SPP1, KLF6, TP53BP1, LYZ, CD53, PROM1, ENG, IGFBP7, CDKN1A, MPL, SDS, DNTT, APOD, JUN, NT5E, RUNX1, BGLAP, CD38, MCAM, HAL, IL1A, CDKN2D, RELA, SEMA3A, NEO1, CSPG4, CCL2, PARP1, VPREB1, NTN1, CP, FBLN2, APOE, FOS, BST2, LTF, MPO, DPP4, EOMES, NGFR, SPINK2, ELANE, FLT3, CD74, MMP9, CCL3, CD48, MS4A3, GREM1, CAMP, CEBPA, PLEK, KDR, FABP4, KITLG, LMNB1, CD164

Column: mmc4.xlsx-3E_Antibody_info-Antibody
Genes (26): CCL2, KRT14, KRT19, SDC1, CD163, PECAM1, PTPRC, CD8A, CD4, GATA3, SLC2A1, SOX9, KRT7, SLC39A6, COX6C, FOXP3, CD68, TFF1, CTLA4, CXCL13, MUC2, ENTPD1, MGP, SMN1, HNF1A, MLPH

Column: mmc5.xlsx-senFibro_HSC_signatures-gene
Genes (84): LMNA, CCN1, FAT3, ATF3, VMP1, NAMPT, ACTN1, C1QTNF1, NFKBIZ, CRY1, NFATC2, IGFBP7, PTPN1, ZFP36, NR4A3, ELL2, ITGA1, ETV6, TMEM165, LRRFIP1, NR4A1, ELOVL5, ID2, CCNL1, TNC, OSMR, NRIP1, SOD2, EGR1, COL4A2, ADAMTS4, BHLHE40, NFKB1, TPM4, GNA14, MYOF, CCL2, GBP1, FGF14, JUNB, EXT1, FILIP1L, ITGB1, STAT3, CHSY1, SOCS3, LITAF, TCIM, ADAMTSL1, FOSL2, ADAMTS1, PALLD, FOS, MT2A, CRIM1, BMPR2, IL6ST, SAMD4A, ZNF331, GUCY1A2, ADAMTS9, ATP1B3, THBS1, MAMLD1, HAS2, HIVEP2, TACC1, UGCG, IL1R1, CRISPLD2, FOSB, ICAM1, ARID5B, TSC22D2, FHL1, ZSWIM6, MCL1, VCL, IRF1, SIK2, SERPINE1, CREB5, COL4A1, ROR2

Column: mmc5.xlsx-HSC_Fibro_all_DEGs-gene
Genes (2117): FNDC3B, RELN, AMPH, TMEM132C, GPR161, IGF1, POSTN, GRB10, SLC25A25, GADD45A, NLGN4X, NID2, PRELID2, ELL2, SRGAP2C, IGFBP5, PANX1, FAM177A1, AOPEP, SLC25A27, MUSK, LCORL, GPC3, PHACTR3, CAMKMT, LGALS3, ZBTB46, MINDY4, AFAP1L2, MTHFD2, NDRG2, FMNL2, DSCAML1, DCBLD2, TBCEL, HOMER1, EBF1, ZNF98, RUNX1, AR, HNRNPF, ZNF827, GAS1, MARCHF5, COLEC12, FGGY, FHL2, CCP110, DENND2A, COBLL1, PTPRM, RDH10, NTN4, COLGALT2, IL1R1, TBXA2R, RNF150, TCAF1, NOAZFP, S1PR3, ABCA5, SARDH, EML1, PRAM1, MMP19, ABCA8, MICAL3, DCUN1D3, SYDE2, KIF6, ARHGEF10L, COL14A1, CECR2, ITGBL1, HLA-DRA, KLF7, NR1H4, CHSY1, SULT1A1, MYO9B, FGFR3, ADAMTS13, ETS1, PRICKLE1, ARHGAP42, CLASP1, FBXO42, TMC6, TNRC6A, SFMBT2, ZNF347, AFF1, MYO9A, NBEA, TRAK1, TPT1, PLCB4, PRRX1, TRIO, FGD4, ANKRD33B, DLC1, WBP2NL, MLIP, SLC1A2, GRK4, TRMT9B, TMCO5A, MACROD2, DGKD, PLS3, COL5A1, CD44, MAST2, SRGAP2, UGCG, TPK1, PEAK1, TIPE3, SGCZ, TNFRSF25, MUC15, UPP1, CLDN7, SLC7A6, GLA, CMKLR1, TRPC3, LPAR1, EFCAB7, ATP9A, FBLN1, CLIC4, PPARGC1A, RECK, MYO10, CXCL8, LYPLAL1, WASF1, MCCC1, BRINP1, FBXO32, HEG1, LAMB1, MSI2, PRLR, CHSY3, DCAF6, ABCB11, PLEKHG5, PLOD1, ARNT2, ADAM22, CD9, LPIN2, CEBPD, TENM3, PCED1B, TMSB4X, TSHZ2, ATP10A, PIM1, DNAJA1, SMTN, RORA, AOX1, ZNF503, UBE2D3, DDAH1, SMURF1, CSF1, RAMP1, RTP4, TNFRSF1B, CNGB3, TP63, USP10, FGD6, INPP5D, ADCY3, ENAH, NAALADL2, ANKRD20A1, SGIP1, ITGB3BP, KLHL23, ADAM9, MAP3K5, OGN, ZNF331, GLT8D2, PTGER3, TP53INP2, ANO5, MYOF, LMOD1, SEMA3C, CCDC146, NUAK1, TTC7B, ABLIM2, MT1X, LRAT, IQCE, ZFYVE9, PTPN13, SKIL, ANTXR2, TEX2, CACNA2D3, PLTP, CAPZB, DENND4C, NRP1, LRRK2, KALRN, MITF, ZFAND5, SIK3, TENM4, OSBPL8, UGP2, GREM1, NKD1, SPAG9, EIF5, RUSC2, LUM, DSTN, ESRRG, PIK3C2B, OSBPL1A, TFRC, TNFRSF11B, VAV3, ACTN1, XAF1, GRIP1, RHEB, SLC7A2, SELENOS, CCL21, RGL1, KLF2, PTPRQ, ENPEP, GMDS, JAK2, PSME4, MERTK, PTPN1, KCND2, SETBP1, PLEKHH2, SSPN, TMEM273, TIPARP, STEAP4, LRRTM4, ABLIM1, GATAD2A, IRF2BP2, ALPL, GBP1, CNTN5, CPLX1, ITGAV, MSRB3, PLXDC1, ADGRB3, MDN1, HSPG2, TBX18, TMEM255B, CHD1, DTNA, MFHAS1, GPR183, NR3C2, MEIS1, ARRB1, POU6F2, THBS4, FGF12, RSPO3, KHDRBS3, SUGCT, RASGRP2, ARF4, VIPR2, LTBP2, THBS2, RAPGEF5, PLAUR, DOK6, GNG2, ATP8A1, TAGLN, SOCS3, TRIM9, ATP2C1, CSNK1A1, SYTL5, IGFBP6, ANKS1B, MPDZ, RERG, LAMA4, TRAF3, HTR2B, SYNJ2, ZNF532, RHOQ, MADD, HIVEP2, RBMS1, SPTAN1, HLA-DPB1, RALGPS2, MYO1D, DYRK3, PPP1R9A, ZNF160, AGO4, IQSEC1, STRADA, ACVR1B, TBCK, ITPKC, PDGFA, RPS3A, MRPS6, ABCA10, ATL1, LONRF2, CTDSPL, TUBB6, FLNA, SYT10, EFEMP1, KANSL1, ALDH1A1, SDK1, ERRFI1, KCNMA1, NAALAD2, SYNM, TRANK1, TUBE1, MACF1, CSGALNACT1, VPS13A, IPCEF1, CCDC14, TENT5C, RBM12B, SNCAIP, FBLN7, FRMD4B, DOCK10, RPS6KA3, WDR19, KCND3, STX7, DACH1, RPS6KA6, ZNF217, ABCD3, EDIL3, MDGA2, METRNL, CBARP, WSB1, ZFP36, LDLRAD3, RAP1B, TYMP, PRELP, YWHAG, NFE2L2, NELL2, ACTG1, BTAF1, VWDE, RUFY3, RAB7B, PUM3, PPP1R12A, TEAD3, KANK4, PCSK7, EYA2, HMGB1, DPT, CNTRL, CYP7B1, ODAD2, ADSS2, NCAM1, SCCPDH, NTRK3, CADPS, L3MBTL4, PPM1K, STON2, LRRN2, RNF217, CSRNP3, ARHGAP17, ADAM33, DOCK6, ZNF385D, CRY1, KCNQ4, FAM124A, DOK5, FHL1, GGT5, ENO1, WFDC1, TSPAN15, TACC2, MYO5B, DCBLD1, FKBP5, NR4A1, ARHGAP22, ADCY5, COL25A1, LRRC4C, ABTB2, TMTC1, SDC4, FREM1, SCD5, CLMB, ARL13B, EPB41L5, CYP1B1, VASP, NFKB1, VPS13B, LRRN3, PDGFC, SFXN4, CTNNB1, MTSS2, CACNB2, PIK3R1, LRRK1, SNRPN, DYNC2LI1, GFRA1, ACVR2A, TEAD4, ATP13A3, STAT2, SERINC5, STOM, DAB1, BCKDHB, COL21A1, RBM46, SCML1, USP12, MROH7, MYOZ3, WDR86, ZFP36L1, SMPD3, RASSF8, STOX2, SPTBN1, RPL10, GSTM5, ECM1, ZCCHC7, MAP1LC3A, JUNB, LAMC3, CTPS2, TNNI3K, RCOR3, RXFP1, RNF149, IRS2, ARHGEF26, NUMBL, FAM163A, KCNQ5, COLEC11, C1orf198, PRKG2, ST6GALNAC5, ATRNL1, PPIP5K2, IL13RA1, CCDC102B, GAREM1, DOCK4, CYBRD1, NCOR2, WRN, FZD3, CACHD1, LIMCH1, GASK1A, ST7L, AXL, PIK3R3, ELL, ACO1, PTMA, SLC9A1, ARID5A, FAM13C, FGFR2, RUNX1T1, ZFY, ITGA2, PCBP3, LONRF1, MLF1, MBNL3, KCTD1, MTHFD1L, SLC37A3, MDFIC, OAT, TEAD1, NOLC1, VLDLR, COL16A1, ICAM1, TOP1, DGKH, GALM, ARK2C, USP36, FBXO17, DLG2, ITGA3, DGKE, ZNF93, ZNF438, CLMP, FAS, FSTL3, SPARCL1, MBP, PER2, STK38L, AGO2, FHOD3, STIM2, BBS1, PNRC1, WTAP, IFT43, ABCA6, GALNT15, ACTB, LRP6, CGNL1, VGLL3, SLC4A4, ZFHX3, ELAPOR2, CLIP4, TNPO1, SYNPO2, EHD4, TRPM3, SLC2A3, SCYL3, CENPP, ABCC3, VSIG10, MT1M, FERMT2, ARMH3, TPM1, CYRIB, LMO3, MLLT10, LGR6, ETHE1, TDRD9, WLS, NPNT, ETS2, DENND2B, PHACTR2, MBNL2, CDH23, COL27A1, ENPP2, SERTAD1, PLXDC2, KLHL29, ADORA2B, GLRB, SLC12A6, MYLK, SETDB2, ZC3H12B, UTY, MYH9, SEMA6D, RAB11A, PACSIN1, DHTKD1, NOSTRIN, VAT1L, CAPS2, ARL15, HERC1, RASAL2, IL16, MAGI1, B3GALNT2, YBX3, F3, GALNT17, SLC44A1, CCDC3, PDE7B, TFPI, ZNF106, ANTXR1, CTNNA3, HECW1, BMP10, ARMCX4, FBXL7, SAMD5, COL1A1, IGSF10, LDLR, CAMTA1, CELF2, NR3C1, SPRED1, ETF1, PDE8A, FAT1, CEP170, ELOVL5, OMD, ETV6, NFKBIA, SULF2, KIFAP3, ST6GAL2, PKIA, ANKH, NAV2, USP6NL, RASGEF1B, ANKRD36, SHROOM3, TLE4, SUSD6, EEF2K, COL4A1, PPM1L, CH25H, RALBP1, KCNIP2, TSHZ3, DCDC2C, TSHZ1, SFT2D2, SMCO3, SGMS2, TOP6BL, CLDN11, CTNNBL1, EDA, PTCHD1, EPB41, BTG2, TANK, RGS2, TTC3, ZSWIM6, SLC25A33, SPATS2L, CTNNAL1, SERPINF1, MID1, TACC1, ITPR2, EVL, KCNT2, GNAI1, LHFPL2, IL36R, KCNK17, NID1, SPATA13, PLAGL1, ADCY7, FRMPD4, ZNF415, MARCKS, GPR135, NEGR1, RNF145, SLC39A10, ARIH1, ASIC2, MOXD1, ACSS3, VEZF1, TESK2, FOXO1, COL3A1, ANK2, KIF5B, TARBP1, ITGA11, TNIK, S100A13, ITPR1, PRKCH, PHLPP1, CCND2, NUAK2, MCTP2, GRK5, ST6GAL1, WWP1, SLC39A14, KCNH1, FRY, MBNL1, TLR4, PLSCR1, ROBO1, NALCN, DPYSL3, SEH1L, SYT1, CPNE8, LIMS1, PLK3, UBASH3B, NLRP1, SPSB1, LAMA3, HIBCH, PLEKHA5, SSH2, PIGN, PRRT2, SRPX, CEBPB, MAPK4, BAG3, DNASE1L3, CEP128, NABP1, CMC1, SLC44A5, PID1, MEF2C, SCP2, FHL5, HECTD2, SLC8A1, PLEKHG1, FAM81A, IL33, CDH13, ENOX1, COPA, IKZF2, THBS1, KANK3, ALDH1A3, PTH1R, AHCYL1, EMP1, PABPC1, CFAP300, MICAL2, CHRM2, RIMBP2, CORO1C, NCALD, ANKRD36C, PTPRS, NBEAL1, SESN3, NAV3, NECTIN2, SEMA5A, PDE1A, CCN1, ACAD9, ADAMTSL2, INHBA, IQCJ-SCHIP1, MAPKAPK2, FANK1, HEPH, ANKRD6, ACSL3, TRIM22, SH3D19, ADGRL2, CCDC30, ADD1, TNFRSF10D, ZEB1, TLCD4, OSBPL9, FN1, BCAT1, AKAP12, TRA2B, ID4, CAP2, NNMT, PDLIM7, CDIN1, WDR17, ADAM10, BCHE, ELOC, STK17B, TNFAIP8, RARS2, NCOA2, MYL3, SNED1, FMO1, CYTH3, IGF1R, CEP112, RGS5, IL6ST, SELENOP, ADAMTSL1, FAM133A, PGR, BNC2, NAB1, PDLIM1, SLC38A1, BHLHE40, JDP2, IL15RA, WNT9A, XYLT1, ADRA1B, LRCH1, IRF8, SLCO5A1, TENT5A, PARP4, ARHGEF10, SSBP2, BCL2, ATF3, CXCL2, SMYD3, LONRF3, TC2N, MGP, GRM7, CIITA, NAMPT, GRID2, RND3, CEP164, EML4, MAP2, FLRT2, CPEB1, SYTL2, ARAP2, PAK3, GUCY1A2, INPP4B, SLC46A3, EHBP1, RFTN1, GPM6A, LRFN5, CHST11, ZNF10, GPAT2, FGF14, CHD7, CALD1, CADM2, COL12A1, CCDC157, RAB11FIP3, PLPP3, PLD1, NFIX, FAM241A, LRRTM3, SH3BGRL, CDKN1A, SLITRK6, MT1A, ANXA1, SH3RF3, VCAM1, COL5A3, PDLIM3, ADAMTS12, PDGFD, CDKL5, OSBPL10, RPS6, GDF2, SLC16A1, EPHX1, PRKAA2, SNCA, AGAP1, ST8SIA1, LINC02798, PPFIA2, DAPK3, ROR2, TAFA1, LIPG, SYAP1, ITGA5, C16orf95, ARHGAP24, EDNRA, MGAT4C, NRG1, PCDH9, PARD6G, SRSF3, ACAD11, CDH2, EXOC6B, GPCPD1, MOB3B, RCN2, MARCHF3, PDE3B, CREM, GOLGA8B, PIK3R4, SSX2IP, NEURL1B, CTPS1, PAPLN, RELL1, NMD3, ARHGAP6, C1S, KCNN3, NIPAL2, ETV1, TPRG1, FAM107B, ADRA1A, ABHD2, LMO7, PTCH1, RUNX2, TSC22D1, MCUB, VEGFA, PAWR, GUCY1A1, DPP6, NCK2, CRIM1, THSD7A, MAMDC2, KCNS3, JUN, ROR1, FLVCR2, NTM, UTP4, ADAMTS14, FERMT1, MAP2K4, STX12, EIF4G3, KLHL25, FILIP1, CASP4, CNNM2, ERBB4, ST3GAL5, PXDN, ACTR3, STK40, CCDC88C, STAC, MRC2, CYS1, ANKS1A, PDE4B, SFRP1, KIF13A, RORB, DAAM2, PARD3B, TMED8, ADGRE5, RCL1, STOX1, DENND4A, LRIG1, GCH1, OSTF1, LRP1, SORBS1, IFRD1, CASK, PAG1, APC, TMEM200A, CDC14B, UPB1, MAP3K14, HNMT, TMEM51, RTN4, GNB4, ZIM2, ASXL1, PLXNC1, C9orf72, HNRNPA2B1, BOC, ARHGAP18, CTSC, LMNA, LDB2, DIXDC1, ABCC9, PEG3, RFTN2, PLD5, ELMO1, ERCC1, ADAMTS2, CLNS1A, SEPTIN4, ANGPTL6, FRRS1, ST3GAL2, VEZT, OSMR, MEGF6, EMP2, VMP1, MYRIP, TANC1, OBSCN, L1TD1, RGMA, REL, ZFHX4, NMUR1, ACTN4, EIPR1, GPNMB, PRKG1, STAT4, EHD3, PPRC1, CRACD, ASAP1, DCP1B, NHSL1, NPAS3, SMARCA1, AEBP1, SEMA4B, PKDCC, GXYLT2, KANK2, MYL9, RNF13, SORCS1, VCL, MAMLD1, SDC2, ABHD5, MED13L, ZNF804A, TCIM, GLIS3, CFAP251, KCNK3, ADCY2, MAN1A1, DOCK5, SORL1, LHX2, DUSP10, SERPINB9, ZNF423, MYO1B, ZMYND8, RELT, CBR4, AHR, PTGIS, NFASC, ADARB1, KLF9, PLXND1, MYO5A, MASP1, DEPTOR, ARPC5, GBP2, DBH, MEST, GRIN2A, DPY19L3, NHSL2, CCDC170, SH3PXD2B, SLC25A43, PLEKHA7, SYT2, C1orf54, PGAP1, COL1A2, RIPOR3, TRPC4, ARHGAP29, PLPP1, A2ML1, ARRDC3, COLEC10, NOCT, GPX3, ITGA9, RAP1A, SLC9B2, MN1, CDH4, TATDN1, B4GALT1, HAPLN3, FOXK2, BCL6, PRDM6, KCNIP1, PLIN3, CAV2, MAFB, IGFBP3, LRRFIP1, FTO, CNTFR, SEPTIN9, PSD3, RXRA, FOSB, TCEA3, HAS2, NEDD9, TBC1D5, ZNF385B, MIPOL1, ETV3, NIBAN1, ARFIP1, CDH11, PROS1, EDNRB, NCAM2, UBAP1, MYH10, COL4A3, COL8A1, OSBPL6, METAP1, PRMT9, USP13, NOP16, IGFBP7, WNT4, ANKAR, TPST1, ATG10, BMPR2, TM7SF3, PLA2G5, HCLS1, INSR, LYPD6B, ITGA8, NHS, TIMP3, RBM20, CSRNP1, MYCBP2, GK5, ZHX2, JAG1, PDE10A, KANK1, CPM, SLC4A7, DOCK8, DNAAF11, PRPF40B, FUT8, RCSD1, PTPRD, TMOD1, MFGE8, PTPRZ1, EYS, BMP2K, YWHAZ, IMPA2, THY1, ALDH2, MSR1, MCL1, CACFD1, RETREG1, ROBO2, SIK2, SERPINE1, FNBP4, ARHGAP44, THSD7B, CNKSR2, TOX3, SH3GL2, PAM, GOLIM4, ARHGEF37, RSPO2, WT1, ANXA2, SCARA5, ACTA2, NT5C2, LAMC1, CHST15, ZNF141, HIF3A, MCCC2, ACACA, DSE, STAT3, DTWD1, ATP1B3, BRD9, SLIT2, ABL1, ADGRL3, ADAMTS9, IL1RAP, SOD2, COL4A5, ITGA1, HMOX2, CCDC171, GADD45B, EIF4A1, PLCB1, SRGAP1, SLC19A2, CACNB4, NUP98, PABPC4, KIAA1217, NGF, LITAF, TFDP2, MNAT1, HMCN1, CTNND1, FHIT, CMIP, ELOVL4, BMP5, ARFGAP3, DLGAP4, FGFR4, WDR1, ALPK1, TXNRD1, PKNOX2, MORF4L2, PLXNA2, OXR1, CPEB4, PRKAR1B, BPTF, TUSC3, RFX2, SORBS2, RANBP17, GPC4, GOLGA8A, THRB, PREPL, PTGER4, TAF1D, DENND5A, BMPER, SYNPO, FRMD3, DUSP8, LRRC4B, PMEPA1, BMP6, COL13A1, SLC5A3, TEF, RBP5, MAP1B, MIDN, MKX, FRK, CHIC2, APP, CDC42EP3, SUCLG2, CALM2, SNTB1, AKIRIN1, PTPN12, LTBP4, PKD2, TBC1D9, DYNC2H1, IL33R, TGFB2, STEAP2, GLI3, GALNT18, MYO1E, HIPK1, BAZ1A, CDK6, DCN, TOX2, ARHGAP28, LIMS2, APBB2, AHRR, IGDCC4, ARHGEF3, CATSPERB, TNRC6C, MAP3K8, PTPRJ, SHC3, TBC1D8, SSTR2, KCNJ8, KLF6, BMPR1A, ECM2, EXT1, LRIG3, NBPF3, SIGLEC9, PALLD, PHKB, FIGN, PTPRU, FILIP1L, LARGE1, ZNF519, BRMS1L, UNC5C, FAT4, ACTN2, KCNQ3, SCN7A, WIPF3, COL6A1, ECHDC2, BCAR3, NUP153, MKNK1, SPATA2L, NR2C2, TMT1A, PDLIM5, ASPH, NOL4L, GLUD1, NRIP1, MKLN1, ITGB3, PPARD, RCAN2, SRSF7, ID2, RP2, RSPO1, MFAP4, BTBD8, ART4, CXCL12, NR2F2, ITPRIP, MAP4K3, TNFSF13B, BARD1, GLI2, HPS3, TNC, PCOLCE, EFNA5, JAM2, PROM1, MAN2A1, TMEM178B, DENND1A, NCS1, AHI1, LRP1B, LRRC7, C8orf34, PDGFRA, CORO2B, NOX4, STXBP6, TLN2, CNTN3, DUSP16, BIRC3, SLC12A7, GLUL, CFAP69, SLC16A9, PTCH2, ARPC2, SIGLEC7, GATA4, AKAP13, IL40, GALNT13, SPATA17, NFIL3, ADAMTS5, TRIM25, EVI5, SHB, CALCOCO2, ENG, IGFBP4, SVIL, SLC6A6, NCEH1, CCL19, SGCD, CBLN4, HACE1, C14orf180, RAB31, TNFRSF10B, PALM2AKAP2, NOPCHAP1, TMTC2, SMAD6, SEMA6A, CYGB, SHISA3, CFH, HSD17B11, DCC, FLI1, PODN, LAMA2, TMEM47, LPAR4, MATN2, PURG, TBX20, IPO7, APLNR, GASK1B, ADCY1, ELF2, PDZRN3, RBMS3, PARVA, CCNH, ADAMTS17, EPHA3, ENC1, TNFAIP6, DUSP1, NRXN3, TXNIP, ZNF704, BMPR1B, BACH2, PTGDS, RAI14, BGN, NPTN, ADARB2, MAT2A, SH3BP4, HNRNPLL, MSN, CCBE1, FAM13A, PAPSS2, GAB2, CREB5, SLC17A8, RAB38, EPB41L4A, HMGCLL1, KCNMB1, SPARC, CNTN4, TMEM131L, MRTFA, CACNA1D, BCL3, NFKBIZ, RAI2, ASTN2, GNAO1, NGFR, GLDN, FGF13, PCNX2, FOS, ALDH1L2, HIVEP3, RELB, ZNF280D, FBLN5, AMIGO2, YARS1, PELI1, HMGA2, LSAMP, JAM3, AHDC1, SELP, ATG16L2, GATA3, MEOX1, TJP2, CYRIA, CCDC126, HS3ST5, PRKCA, GDF11, CCT2, PER1, MPP3, CXCL10, TPD52L1, ATP2A2, CD226, GHR, PLXNA4, MAML2, DDX3X, LASP1, CARMIL1, RNF122, DCHS2, SAMD4A, KLC1, LMO4, HSPB8, LIMA1, PLEKHA4, SEMA3D, ANO6, CTXND1, HSPD1, GSN, TGFBR2, RHOU, TNFAIP3, PGF, AKT3, TSHR, HHIP, SH3BP5, TPBG, FBLIM1, GNA14, TIMP1, HGF, ME1, IGLON5, MMP16, SULF1, SERPINB6, CAV1, LMCD1, CCNL1, PRTG, IBTK, IMMP2L, NPHP3, TBL1X, EGR1, OCA2, GPR39, SLC9A9, IL6R, ADRA2B, FAM180A, STARD13, C3, CXCL14, ARMC2, NR4A2, P3H2, RBP1, PIP4K2A, MAP7, ALLC, RHOBTB1, STRAP, DDX5, TJP1, BACH1, DAAM1, PXT1, C7, GSE1, TGFB3, BMP1, INTU, ADAMTS3, SIPA1L1, LTBP1, ARID5B, ESYT2, PDE4D, TMEM204, ABCA9, CACNA1C, BICC1, ABI3BP, ADD3, ZNF711, FOXO3, SDK2, ESAM, GLIS1, RFX8, PPP1CB, XK, CLSTN3, UBE2E1, FGF7, DDB2, PIEZO2, GPC6, PPP1R12B, FZD6, CPED1, FAP, CEP126, SGCE, SPC25, ADAM32, MMP2, AASS, PTEN, FGF10, GLP2R, PTPRT, CADM1, OSGIN1, KIF26B, ITGA4, HAS1, BRINP2, ZEB2, PPFIBP2, CYBA, ANKRD16, TNFRSF21, CYP4X1, THSD4, SPX, NAP1L1, JMJD1C, CDH19, C11orf58, CCDC85A, NWD2, VIM, ARHGAP10, MCTP1, SON, ANO3, DAPK1, MBOAT2, C1RL, PIWIL4, C1orf21, MYL12A, APCDD1, TRIP12, XPO1, DNAJB4, SORCS2, VEGFC, NLGN1, NOVA1, NTRK2, DDX21, INTS12, MYC, PARM1, ZCCHC2, TAC1, IRAG1, GNAI2, LIN7A, RBPMS, RWDD3, ENPP1, PHLDB2, INTS6, RABGEF1, MNDA, CABLES1, NOTCH1, PCDH7, FIBIN, PRKAR2B, SLC2A6, ARHGEF12, RAD51B, TBX2, ACTL6A, PPP2R2B, NRP2, NOP58, SH2D4A, FLNB, AGAP2, NFATC1, NDRG1, CDK18, DNM3, PDZD2, C1QTNF1, TMEM178A, GRK3, LDHA, RFX3, NAV1, MCU, EEA1, JAK3, PIK3CB, LRRFIP2, C1QTNF7, KDM6B, STXBP1, EPAS1, NR4A3, ZNF521, EZR, UCK2, IRF1, VCAN, KCTD12, FEZ2, NXN, VPS37B, RSU1, CSRP1, CTIF, HS3ST3B1, GALNT10, KIAA1755, CNBD1, SLC18B1, HSPA9, ITGB8, COL6A6, SBF2, CSAD, STIM1, DHRS3, RPGRIP1L, NFATC2, TMEM132D, FBXL2, ERG, ACAT1, CNTNAP3B, EPS8, NOTCH3, KIAA1958, BLID, NTF3, FAM3C, ANO1, B3GALNT1, FRMD4A, ENTPD1, HIPK3, MT2A, ARHGEF28, ZFAND3, MSANTD3, TOX, IL34, TPP2, KCNMB4, CACNA2D1, GPRC5B, GLIPR1, SYNE2, MAP4K5, FOXP2, CAMK1D, IFITM10, MAGT1, JCAD, SKI, INMT, RPL37A, MAP4K4, LYST, ESR1, CEP83, CSNK1E, PPFIBP1, SLC13A3, COL15A1, ZNF608, NEXN, DTX1, AHNAK, MBOAT1, PON3, ARSJ, DPY19L2, CCDC80, IL7, CD200, SAT1, MAP4K2, IGFN1, FAM171A1, ZFP36L2, SLC38A2, TRHDE, LYPD6, SPON1, PLA2G4A, SLCO2B1, SLC29A1, TTC39C, MYADM, RGS16, DCLK1, TMEM100, ABCA1, CLMN, LIFR, SYBU, SLC16A7, EPB41L2, PACS1, PRDM16, CDON, CNN3, HES4, CFAP210, LHFPL6, ANKRD29, HLA-DQA1, MEF2A, PLEKHA6, EPHA6, KAZN, SLIT3, TEK, C11orf96, TFPI2, CRISPLD2, TSC22D2, MAFF, FARP1, TSC22D3, FOSL2, FOSL1, SPECC1, LRMDA, GLI1, LRRC17, TTLL7, IRS1, ARHGAP26, AGTR1, ARHGAP32, ARHGAP15, LRRC2, RAVER2, PAPPA, KIF4A, MAOB, PDZRN4, TMBIM6, CD74, ANXA4, EIF4A3, HLF, RGS4, TPM4, AFF4, TSPAN18, STK39, COG5, UST, PIK3C2A, SEMA4A, ANOS1, FER, BICD1, AIF1L, ANAPC5, UBXN2B, NAPEPLD, TBC1D2B, UAP1, HEYL, RNF180, ZC2HC1A, RRBP1, RGS7BP, ILF3, TMEM117, NRK, HSDL2, GJA1, ADAMTS4, HNRNPU, ARHGAP21, LY75, COL4A4, PDGFRB, CDC7, PICALM, LPP, CRYBG3, KIAA0408, PTGS2, TRERF1, POLD1, JHY, RBM25, DMD, AUH, ARID1B, SRF, MAST4, PELI2, ERBIN, PRR16, GAS7, TMEM26, KITLG, IL6, C2orf72, ASAP2, JUP, PREX2, CCL2, UACA, VIPR1, RPL13, KLF4, EGFLAM, CHRDL1, HDAC9, PLCXD3, RNF19A, CEMIP2, GFPT2, FXYD6, FOXC1, FOXP1, PBX1, MYO6, ADAM19, RANBP2, ATP10D, ATP11A, TRPS1, PCDH18, HMBOX1, DENND5B, LIF, SCFD2, SLCO3A1, ELN, HELZ2, TMEM165, NFIB, CALCRL, ST6GALNAC3, SDCCAG8, SCUBE2, COL4A2, SDCBP, FAT3, CNKSR3, MEOX2, GABRE, DKK3, EGLN3, C6, C1R, ADAMTSL3, PTPRF, PTGDR, ITSN1, DEPP1, SAMHD1, SERPINB1, GULP1, LOXL2, ZFPM2, KCNMB2, USP53, DIP2B, GRM6, CHPT1, HLA-DRB1, PAMR1, NPAS2, TSPAN9, CLIC6, PRPS2, GRIA3, RSBN1L, SLC25A48, DNM1, KIZ, MB21D2, ADAMTS1, GPHN, ITGB1, C2CD5, LRRC55, KLHL42, NR2F1, KSR1, CCDC141, LDAF1, HAND2, FRZB, CD63, PRKAR2A, HIF1A, GPR158, ANGPTL4, PTK7, LURAP1L, AFF3, JUND, PDE8B, TIAM1, F10, GNAL, HSPE1, HS6ST1, CCN2, C2CD2, KCTD20, PARD3, DISC1, LOXL1, EPHB2, PCCA, RNF185, SOX5, SMOC2, KCTD16, ATP8B4, GUCY1B1, ACTG2, GPR176, CAMK4, CNGA1, MFAP2, LXN, ADH1B, GEM, MTUS1, MTSS1, ITGB5, CHD9, MAML3
